Paper: PMC5762807
Gene lists read by software from the paper's tables and supplementary files (Rummagene). Names were converted to human gene symbols, whatever the organism studied; row order is not kept.

Column: 268_2017_Article_4331.nxml--Gene
Caption: of RNA for all samples and as per manufacturer’s instructions. PCR was performed using **1**  Sequence of primers used in standard PCROct3/4Sox2NanogHIF-1alphaHIF-2alphaCA9VEGFGAPDH
Genes (5): CA9, GAPDH, HIF1A, POU5F1, VEGFA
